Paper: PMC11088352
Gene lists read by software from the paper's tables and supplementary files (Rummagene). Names were converted to human gene symbols, whatever the organism studied; row order is not kept.

Column: mmc3.xlsx-Table_S2-Table_S2_Differentially_expressed_mRNAs_between_MBC_and_FBC
Genes (1483): NR0B1 SDK2 NPY2R HYAL4 SCUBE3 RAG2 CCND1 MESP1 DKK1 SSTR1 LMX1A ACOT6 PYY C4orf50 CORO6 TRIM29 MEI4 GABRA2 LRRC71 ANXA8L1 RAP1GAP UPK3BL1 ATP2B3 SOX15 BPIFA1 CALML5 S100A12 HAS3 GOLGA6L2 ECEL1 HAO2 ARHGAP23 CDH12 KIRREL2 MAGEA4 ZBTB32 KIRREL3 LGR6 NEURL3 COL28A1 ZNF541 RARA H2AC25 PCGF2 CFAP77 SNAP91 HR CARMIL3 VAV3 GRIA4 ACER3 TMC1 CAPN9 S100A2 GPT ATP2A3 DIRAS3 MAPT IBSP PRB1 KRT6B PTPRQ SLC9A4 SDC2 WFDC11 TOX2 ATP2B2 CDHR3 CIMIP2C UPB1 HMOX1 SLC25A41 NSG2 EPHA3 TMEM40 TAC1 GJC3 CD79A SFTPA1 PCP4 CREB3L3 SESN3 DGKK GPR15LG CCL13 SLC39A11 DMBT1 MRGPRX3 ADSS1 MYO3B PPP2R2B DRD2 SPACA7 POU2AF3 VCX PRR7 IFITM5 TMEM212 AJAP1 C22orf15 CES5A KLK13 AQP3 CDH22 DUSP9 NIM1K IRX1 ASCL2 KRT6C UHRF1 KLK3 SCEL LDHAL6A KLK14 BHLHE41 LIPJ STOML3 PGLYRP2 SPPL2C PLBD1 TTR GPR15 SUSD4 ASB4 ADGRG5 TRIM58 SPRR2F SYCE3 ORM2 DISP3 PRSS57 ATP13A5 FGF12 UGT2B4 IL5RA WDR38 RPH3A KRT14 CFC1 GC NKX1-2 GTSF1 SCUBE1 ICAM3 TOGARAM2 ODC1 MTHFD1L CFAP206 LEP SLC26A3 ZNF860 S100A8 BCL2L14 CITED1 MYO1G ROPN1B ADGRD2 MUC6 TAFA4 FGFR3 CDHR5 DDT ATCAY DPF3 NSG1 CLEC10A CRYBA2 RIMBP3C TLX2 ERC2 GPR22 C1QL2 PNOC MRAP2 DHRS9 CTAGE9 LMOD2 AMTN ARHGEF4 SLC22A11 PPP1R2B SLC5A5 KCNC1 CDH15 CEMIP SLC12A1 SBSN PREX1 HIF3A CLDN2 GLP1R GSTA2 WT1 SUSD5 GRIA1 MUC5B FUT3 USP9Y BPIFA2 CBY2 ANKRD34C RPS4Y1 PDZRN4 CBX2 FGFR4 GBP6 ADORA1 CMTM5 DSC3 B3GAT1 PTH2R PSCA CCL1 ART4 PATE2 SCN3B TPD52 IRF4 MSMB PLCB1 PIRT VAT1L GCK SPRR2E PCDH20 FAM163B TTPA KCNIP3 SP7 ABCA13 FOLR2 SV2A ZIC5 ADGB FRG2B ADRB1 IAPP UPK2 PPFIA2 ANKRD20A1 FGF4 TRPC3 KLHDC7A PRLHR CCL18 ADD2 SP6 SPATA45 ADTRP FCRL5 TIPE3 HHLA2 ELFN2 ABCD2 AKR1D1 FERMT1 RNASE7 SOX11 KLK11 ZP2 L3MBTL4 SHISA8 SIAH3 PADI4 GJB5 RAPGEFL1 KRT6A SLC7A5 CNTNAP2 PPP1R14C HOXD13 LTF MET GP2 LGALS14 ERN2 MAGEB2 CELF4 SPINK5 PDZK1IP1 TUBB4A MMP25 UCP1 TLX1 NEFL VRK2 SCGN CCL28 GSTM5 DDC SLC5A2 DUSP26 ANO1 GPR88 ASPG TOP2A MAPK4 SAA2 CLDN11 C16orf89 H2BC11 GSTA1 PROKR1 MROH2B RIT2 GRM7 TBR1 ATP6V0A4 SLC39A8 A2ML1 CARD18 HS3ST3B1 HCRTR2 LRRC36 PLCXD2 GRIN2B FAM90A1 DRC5 APOD KLHL30 RAB40A CTTNBP2 LMTK3 CHRNA4 SLCO3A1 GRB14 HEPHL1 AKAP1 HORMAD1 CLRN1 WFIKKN2 PRKCG LGSN OCA2 CGB8 TDRD12 MZB1 TTLL6 ACSM1 VWA5B1 MAP3K19 ACVR1C IL17RE GLYATL2 MINDY4 MX1 STAC FAM47C OLIG1 CACNA1H RSPH9 TMEM156 OTOA GATA5 ALDH1A2 MYT1L APLP1 EPX GPRIN3 F7 RBM20 HAPLN2 TPH2 ARSH FAM151A AIF1L KCNMA1 RNF182 GAD2 KRT32 PCDH15 NKAIN3 BRSK2 SLC15A2 H2AC8 GFRA3 JSRP1 CKB HMX1 OBSCN MATN2 THRSP SARDH CBLN1 ARL14 CD38 CFAP52 RND2 SORCS1 PRSS51 SMIM24 SACK1A DEFB1 MAGEC2 WNT7A DES B4GALNT2 CASKIN1 KRT13 NPTX1 SCGB2A1 NDRG4 CST9L HMSD DPYSL4 QPRT SLC2A14 ICAM5 NPIPA3 GPHA2 KIF1A ADGRG3 NKX2-2 LRRN3 SCIN SCG2 ADCY5 MNX1 CYP26A1 ADGRE3 SLAMF7 DISP2 SERPINB5 GAL3ST1 OR2W3 MALRD1 ZFP57 ULBP2 GRID2 TNFSF13 PCDH9 MUC19 RHBDL3 PNPLA5 PAPPA2 NPPC CNKSR3 TRIM55 MGAT5B ZNF667 MROH9 SLC6A4 GRIK1 COL11A2 SEZ6L RNASE10 MCHR1 COCH ANKRD55 MYO7A SLC1A1 PALM3 AQP2 CDO1 CYP4F8 KCNK3 BCO1 KIF19 GPER1 ANPEP FGF14 NTNG1 LACRT MUC7 SCUBE2 MYOM2 BEND4 PARP8 LMNTD1 GJB7 ACOT11 AKR1C3 SLC15A1 ZNF92 SERPINB2 BARX2 SLITRK2 SHISA7 CPLX4 FABP7 HPD CATSPER4 AKR1B15 C14orf39 MORN5 SHISA3 STC2 BACE2 PWP2 CIB4 NEFM RFX6 C17orf67 REEP1 PCSK1 CA10 SRCIN1 RHCG SLC22A7 KCNK17 DLGAP3 ADAMTSL4 DSCAM NCBP2L ATOH7 DACT2 MUC13 WNT10B NTRK2 IL17B GNG3 VIT SP9 GLDC DRAXIN SEC14L2 MLLT6 LGALS9C ABCG1 LYZL4 PRSS33 GPR25 H3C13 CA3 GRAMD1B CNGA3 MICOS10-NBL1 FFAR2 AADACL2 OR10G2 CIMIP2B HTR6 GRIA3 MRGPRE POU4F3 CADPS AMN MOGAT1 FBP2 IGLON5 SYT8 COL26A1 SLCO4A1 CFAP73 KCNJ6 PANO1 RTL1 USP26 CFHR4 CLEC18B PTPRZ1 SLC2A4 RIMBP3 IL20 SLC6A17 CXCL5 CFAP141 DCD LRRN4 MARCO CCDC40 NHLRC4 PNMA3 NKX2-3 TMEM232 PLSCR2 CUX2 CHST1 KCNG2 MPPED1 LCN2 OR4D10 PAX7 TUBA3E TAGLN3 CCDC181 CDC42EP3 SSTR2 LY6D PINLYP NEUROD1 MYF6 OTX2 TMOD1 CNNM1 ALX3 COLGALT2 CIMIP1 SLC13A2 SV2C TMC2 RSPO2 UTS2R EPYC UNC79 RIPPLY3 NGB GPR26 CDC42EP5 PEBP4 SPAM1 INA H2AC4 MMP24 DCX RXRG H3C8 RASGRP1 PAGE5 GNMT IGF2BP3 PNLIPRP3 OR7D2 NECAB2 NKAIN1 CCR6 B3GALT5 C14orf132 NXPE4 UTS2 IZUMO1R ABCC8 SLC4A4 TAT SULT1E1 DCAF12L1 OR1N2 L1CAM CDH7 FGFR1 IGLL5 IRAK3 NBEA CNR1 POU3F1 NRAS GSG1L MROH2A PTGDS NMBR C1QTNF12 GSTA3 TUBA3C KCNJ13 NRG2 SMCO3 AFF2 SLC28A3 KRTAP3-3 RIIAD1 RGS5 CFAP54 SLC30A2 SLC12A5 SPRR2D ZNF711 SPANXB1 ALDH4A1 RGS22 C6orf15 KRT78 NPAS3 CEL CARD9 HSD17B2 WNT3 H4C14 CTNNA2 RSPH1 EPHX3 NTN3 CTRB1 CYBRD1 CLEC3A CDH2 OLFM4 ADM2 MMP10 CPAMD8 RP1 MAN1C1 TCF24 LIN28B NEUROD4 LINGO4 KCNMB2 ALDH1A3 MUCL3 KCNB1 ANXA8 FAM209B TNFRSF17 SERPIND1 MGAM WNT6 CXorf66 FER1L6 EIF1AY BRINP1 SLC5A1 IL22RA2 CD300LG TMSB4Y STEAP4 GARIN1B DDN PLA2G2A DNAH6 NUTM1 COL17A1 MYMK ATP2C2 CTSD INHBE SNTN RASAL1 ATP8A1 PCP2 MUC2 KCNH8 LKAAEAR1 GNAO1 UNC80 KCNMB1 ANK1 FGG DDX3Y LTK WIPF2 RNF222 LRRC26 AKR1C1 PCDHGA2 RAD21L1 DNAH9 XAGE5 NCR3LG1 TNNI3K SMR3B ADRA2C WNT11 CEACAM6 DOC2B ACACB LHX2 LAX1 TTLL12 SMYD1 KIR3DL3 CRISPLD1 TMEM132E TXNDC2 CLSTN2 SLC16A6 CIMIP4 IL12A FRMPD3 GAL3ST2 SERPINB3 ASCL1 HSD17B13 STOX1 LASP1NB CYP4A22 OTOF PI3 AOC1 KDM5D TNNI3 STAB2 RBP7 NOX5 EYS POMC SCGB3A1 ATP1A3 TF KBTBD12 ZNF503 DNAH12 H4C8 ECM1 HS3ST6 IGFL2 NPHS1 AFP GSDMC ALDH3A1 MGAT4C CNTNAP5 MC5R PTCRA WFDC5 CA4 CLDN9 FAM3D LRP1B SYT3 CCDC9B NAT8 ANGPTL4 NTSR1 ZIK1 NDST4 SLC18A1 KCNJ18 HTR1E LRRTM4 PCP4L1 AKR1B10 NECAB1 SLC6A2 RAB31 LRRC10B PABPC5 STAR TBX10 SMPX MROH7 BCL11A BTNL8 OTOGL UNC5D TMEM178B GGT1 GALNT17 ZNF608 CYP4Z1 F12 HPX REG4 ABCC3 TLE7 GCG UGT1A7 ARSF MACROH2A2 TUBA4B PADI2 PROK1 ENPP3 SLPI BCL11B PIANP CYP4F2 DMC1 CNTN4 APOBEC4 COL22A1 HSD3B2 GLDN CCDC33 RNASE2 SERPINB4 SLC8A2 NAA11 ERP27 AKAP14 MUC20 GINS2 KRT37 ANXA10 BMP5 PNMA2 SNAP25 ENTPD5 TMEM101 UNC13A MSLN PAK5 CHGB CCNP COL19A1 EYA4 ASS1 ACY3 DRD1 S100A7A ANKRD33 LOC102724197 BMPER PALM2AKAP2 CIMAP1D MAGEB1 CD5L TH CALML6 RSPO1 EMILIN3 CRH MRC1 PDZD4 STK31 WDR97 PLEKHG7 RET CASP14 ZNF354C SIX3 TMEM238L PLAAT5 AMBP SLC6A14 SLC1A6 TOX EGR3 CA2 PRB2 CYP1A1 OR6B3 IFI6 PLAAT2 OGDHL CYP4F22 TMEM64 ACTG2 CTAGE8 CACNA2D3 ZNF750 NLGN1 IGFBPL1 CNPY1 SLC13A3 DGAT2L6 DSG3 PAMR1 SHROOM1 C2orf78 MAGEC1 TREML2 GPX2 ARK2C SHH UPK1B IL36A FSD1 PSORS1C2 PLA2G3 FOXL2 SOWAHA SULT1C3 SLC14A2 CD163 CYP8B1 PLA2G4E NRG3 GLB1L3 NEUROG2 KMO ZNF560 MAJIN SAA4 KCNJ10 KIR2DL1 ZNF90 MUC5AC LDLRAD1 ACOXL SPANXN1 MCEMP1 PDZD2 UGT3A2 MMP20 CIMIP6 AMER3 PXDNL CHI3L1 SNCB IGFBP5 GLRA2 CDC6 CRABP1 FRMD7 CPXM2 SLC14A1 PRSS41 ARPP21 NLRP7 MSL1 SAA1 WNT4 EXOC3L4 CTAG2 ABO KRT9 PABPC1L2B RPS6KA6 SSX1 CALML3 FGFBP1 TMEM210 SCN5A KLHL14 ALB FOXI2 HOXA13 GDA TERB2 STRA8 RASGRF1 NNAT C16orf54 TLE1 P2RX5 PRAC2 TTBK1 DSG1 UTY GABRG3 CLU FSD2 IGSF1 FLT3 LOC102723475 SEMA6D COL20A1 P2RY6 SMOC1 CARMIL2 SEZ6 SBK2 FAM216B KYNU CPB2 FAHD2B PLCXD3 SPAG16 FOXA3 NOTO CXCL1 HOXB1 ACTN2 SCG5 ENOX1 PHYHIP NLGN4Y ADGRB3 HORMAD2 LEFTY1 STH RNF224 PHOSPHO1 SFTPB FOXB1 FAT2 ENDOG RGPD2 ADGRD1 NPR3 KRTAP4-1 RHOXF1 LAMP3 KRT17 LRP2 GATD3 QDPR ENAM CHRNA9 RUMY3 ZHX1-C8orf76 SLC6A3 CPS1 APOA5 CIBAR2 HDC ZBTB8B FAM181B POU3F2 NPTXR GJB6 KCNT1 HDAC9 TMEM213 EPPIN-WFDC6 SPMIP8 NRXN1 PPAN-P2RY11 PTGES GABRG2 EAF2 GRAMD2A KCNK16 TUBB2B ADH7 LRRTM3 RIMBP3B BMP3 SPDYC CD27 LDLRAD3 NEU4 MYL7 TRPA1 CCDC185 MUC4 ATP12A SLC7A10 TSPAN1 CAMK2N2 TMEM196 SLC5A12 CHRNB3 SPAG6 CSMD3 KLHL13 JPH3 KCNH2 DRC7 CLEC4M CXCL6 LRRC9 S100A9 TP63 TMEM200B ARHGAP40 HOXB13 SLC5A8 LRRC53 STC1 SRRM4 CSN3 RPRM MYCN HPGD GHSR SPINK8 CAMP PTHLH HRH3 ACMSD IL24 VTN REG1A IL2RB BNIP5 HGFAC FRRS1L AKR1C2 UGT1A8 FBXW10 GLT1D1 LGALS12 ACE2 MEGF10 CHST9 UFSP1 HSFX2 ACKR3 TCF23 SYN2 CGB3 EFNA2 KCNJ12 TRPM2 ST6GAL1 CAPNS2 C5orf47 HKDC1 KLRC2 GJB4 RLN3 PCDH11X DAB1 HMGCS2 SAA2-SAA4 TMEM171 C1orf116 DGCR6 FGB PIK3C2G ZNF556 LPO CD36 NELL1 SCN1A EPO SHC4 XKR3 CAPN13 ACKR2 KLK15 HSD17B1 SCN2B NYX CFAP65 MYL2 SPATA31A6 TLR8 MYO18B MAG ITIH2 POU2AF1 CLPSL1 P2RY10 ISL2 OPRPN ADCYAP1 RTL9 CHGA SLC9C2 NTN4 SCGB1A1 ZNF486 CCDC190 DLG2 ADAMTS18 SUCNR1 KLK10 SLC2A7 PLPPR1 GPR12 CDHR4 SERPINF2 VSIG2 RTL5 AJM1 SLC16A14 IGSF9B TAFA2 NWD1 PCDHB5 C10orf67 SLC38A3 TRIM63 CASR ZFP42 GSC RCOR2 UGT8 ERVV-2 KYAT1 FGL1 SRPK3 ERVV-1 SLFN13 AK7 AMY2A TBL1Y NKX2-8 MASP1 OTOR SOHLH1 NDP INS PLAC1 VGLL1 CNGB1 ANO4 CLVS2 ZNF879 ENTPD8 C2CD4B CELF3 SPNS2 TDRD1 CACNG4 GCNT1 PIGR TSLP CST11 NR1H4 TNIP3 FGF10 HRK CYTIP FGA HRCT1 SLC12A3 PVALB UGT2B28 B3GNT6 DAW1 RBM46 CA9 CHRM2 PLIN5 ITGA4 SLC22A15 PPARGC1A PTGFR BCAN PPP1R14D TENM1 DNAH2 TBC1D3L SCRT1 ABCB11 CFAP210 TP53AIP1 SEC14L5 ASXL3 SRARP SLC26A9 CLXN IGLL1 FIBCD1 JCHAIN ZFY ROPN1L EDN3 SPATC1 SVOP LCT KCNQ2 IGSF5 PKHD1 CCNI2 HCAR2 RNASE3 H3C2 CES1 TSPYL5 RHOV C4BPA FOXE1 LBX1 MIA KRT5 SST SOX2 PPY FCGR3B GALR3 KIFC2 KLF15 PLA2G2D WWOX CRISP3 COL9A2 BAMBI CGB5 SLC13A5 ACTA1 KRTDAP ONECUT1 TMEM47 UCN3 FZD8 CDH3 ALDH3B2 ECRG4 ALDH1L1 UPK1A CFAP100 MYEOV BSN MS4A14 ABTB3 TERT IQSEC3 IRS4 P2RX6 ATOH8 HEPACAM2 CCR2 NRSN1 SYBU TDO2 CBX6 SLC30A3 PTPRN KHDC1 H2BC3 CFHR5 IQCJ IL17RB CPNE5 SLIT1 RAB3B USH1G CHST4 TMTC1 IL17C SLC47A1 CT45A1 NOTUM PTCHD1 LY6K DSCAML1 CTXND1 HLA-G ALKAL1 PPP1R1B TTC24 GSTP1 CNGB3 PFKFB2 CCDC187 ADCY8 ALDH1A1 FOXG1 SPTSSB ATP4A UMODL1 GPX3 TENT5A PHGDH AMPD1 MAGEA8 GRIK5 UGT1A6 NXPH1 KRT4 CD1B TMPRSS11A CHAD ODAM KCNU1 FGD3 VCX3A SORCS3 TMC7 TFAP2B ZNF471 SLC34A2 PTTG2 SPINK13 PIWIL2 NT5C1B FNDC7 PPARG DNAH3 IL1R2 PRR18 GABRA1 BRINP3 GRM4 ELOVL5 RNF128 PCSK2 RAMP3 CDH10 GBP7 TEX11 GALNT14 DRC1 NUDT8 KLK2 JAKMIP3 SCD ISX CHP2 A3GALT2 ORM1 BAG3 MTNR1B AFM FBN3 CLDN19 DLX2 HCN4 TPH1 NUPR2 EDAR BCHE KCTD19 DPY19L2 BARX1 GCNT3 RTN1 MUCL1 GADD45G WNT3A MT2A LBP NCCRP1 CD40 SULT1A2 FOXA2 HOXB4 ETNPPL RALYL GNAT3 NETO2 GABRB3 FZD10 RGN NPNT SYNPO2L NTRK3 SPRR2A WDR49 SLC22A24

Column: mmc3.xlsx-Table_S8-Unnamed_1
Genes (56): CDK6 UNC5D GABBR2 CBX6 CBX4 CLOCK ACSL4 ZNF25 KANK4 GALNT1 GNAQ HNRNPA3 SEMA6A LRRC8A FMR1 KLHL5 USP6NL HMGB1 EBF1 TERF2 EI24 CNTLN BMPR2 SLBP NWD1 DNAJC15 LRRC2 HBS1L DUSP10 SBNO1 ARK2C SPRY4 EXPH5 RSBN1 LIMS1 APC ETV6 DIS3 REEP1 TENT4B SESN3 AKAP10 RYBP C1S STON2 RBMXL1 FNIP2 SOX4 ADD3 ABCC5 RBM47 PRDM1 KAT6B CALM1 DAB2 SORBS2

Column: mmc3.xlsx-Table_S10-Table_S10_Differentially_methylated_genes_between_MBC_and_FBC
Genes (156): ZXDA MID1IP1 AMELY THOC2 PHKA1 KANTR C1GALT1C1 EOLA2 THOC3 GRIPAP1 NDUFA1 USP27X RAP2C SNX12 RBM41 RTL8A TSPY8 EOLA1 FANCB IGBP1 PRRG1 HMGB3 NKRF FOXO4 SEMA4G APOO REPS2 BEX4 SLC10A3 SPIN3 ENOX2 FMR1 ARMCX6 CHIC1 WDR44 HSFY1 HMGN5 ZNF449 KRABD4 MED12 IDS ARMCX5 MAGEH1 RP2 RBMY1E ZBTB33 MID2 PGK1 MAGIX WDR45 CCNQ RPL10 MAOA GLA MCTS1 LAGE3 PDK3 SLC25A14 TSPY3 STK26 SYP TSR2 IDH3G TMSB4X RBMY1J ATP6AP2 HPRT1 TSPY1 TRMT2B UXT VBP1 ZMYM3 PHF6 YIPF6 TCEAL9 TCEAL1 CETN2 SLC9A6 PPP1R3F ZNF674 BEX5 SRY ATRX DYNLT3 SLC35A2 BRCC3 EMD ATG4A HTATSF1 TSPY10 MORC4 TBC1D25 USP51 PQBP1 PDHA1 BRWD3 GNL3L HDX GK MOSPD1 SCML1 FAM120C ZFY CCDC160 SLC9A7 ERCC6L MSL3 RTL8C PHKA2 RRAGB TMEM185A MORF4L2 LDOC1 COX7B RLIM UBE2A XIAP SMARCA1 GDI1 KIF4A TCEAL8 NUP62CL HSD17B10 SPACA5 SUV39H1 TMEM164 ZDHHC9 APEX2 CSTF2 UPF3B TAF9B NDUFB11 FAAH2 PRPS1 PLP2 FAM199X G6PD APOOL RPS6KA6 CCDC22 SLC25A5 RADX CD99L2 PRPS2 UBQLN2 VCF2 ZNG1E TIMM8A OCRL TMSB15A ARHGEF6 EDA VMA21 IL13RA1 OTUD5 TBC1D8B

Column: mmc3.xlsx-Table_S12-Unnamed_1
Genes (8): BCL2 NOTCH1 GATA3 INPP4B EGFR FASN MTOR KDR
